Source: Rummagene, which extracts columns of genes from supplementary tables. Genes are given as human symbols even where the study used another organism, and not in the table's order.

Genes (5): S100A9, PTPRC, RIC1, CD68, CD209
Column: nlab083.nxml--Antigen
Caption: lymphocyte markers tested and they were negative for CD209 and the activation marker MRP-14 (**Table 3**)  Immunohistochemical Profiles of Morphologically Defined Myeloid Cells in and Near Multiple Sclerosis LesionsCD45CD68HAM56RIC1MHC-IIMRP14CD209IgG

Paper: PMC8557350
